Paper: PMC12706456
Source: Rummagene, which extracts columns of genes from supplementary tables. Genes are given as human symbols even where the study used another organism, and not in the table's order.

Column: NIHMS2123777-supplement-Table_S4.xlsx-Sheet1-HUMAN_ISLETS
Genes (1581): ALDH1L1, RELCH, PELP1, TMBIM1, ARPC4, CIMIP2C, CHPF2, DTYMK, GLE1, SIDT2, NIN, MAP7, PSMC1, SYNPO2, WASHC2A, STMN2, PM20D2, PPM1A, KIAA1217, PPP3CA, GSTA2, PGS1, WDR18, MRPS21, MYG1, ARFIP1, AGL, CHMP2B, DCAF4, ATG9A, WDR55, CYFIP1, PTPN6, PFDN6, TUBGCP3, FAF2, DYNC2H1, PSMD6, PTPN2, GTPBP6, PPFIA3, PML, LSM1, PDE4D, NDUFAF3, PSMG4, TMEM219, NDUFA11, CIC, AGPAT1, CD34, RALGAPA1, ASAP2, SART1, INO80, PAXX, FTL, PMVK, NDUFAF5, RFT1, RPL21, TIA1, PPP2R1B, MRPL38, AP2A2, CSNK2A2, PALM, OPHN1, LRRC14, MYL9, DCAF1, DNAJC8, APBA3, BCR, STAP2, HECW2, MYL6B, FADD, BOP1, XRN2, RTL8B, HNRNPK, STAT5B, VEZF1, PKM, SCRN2, RPS26, DDX47, ZER1, RPL10, HRAS, EXOSC4, MFN1, RPL12, VPS35, TMEM65, COPS7A, HDDC2, HTRA2, CA12, CAP2, ERMP1, TIMM13, TPBG, LMO7, SNRNP200, CD276, RCN2, PECR, SORBS3, OCIAD1, KIDINS220, KCTD12, MTA3, ACTG1, NKRF, ARHGAP5, CNOT1, MRPS9, TOM1, ATXN1L, CBR4, TEP1, UQCRH, TRIAP1, MEST, IKBIP, RANBP9, CDIPT, RDH13, MRPL15, CAPN1, FAM107B, USP32, FBXO7, SEC24B, DYNLRB2, PKIG, SLC35E1, TMEM41A, ITSN1, SLC30A6, ARHGAP1, CTSC, TPK1, SLPI, UPF2, ATF7, RUFY1, RGN, PNPLA8, RABIF, MED6, RAP1GAP2, PPP1R12C, PPL, MFAP2, RNASEL, SMAD1, COG4, ATG2B, YWHAZ, WDR7, ALG10B, TGM2, RAP1A, CERT1, DYNC1H1, NOLC1, LMNB2, PSMC6, ZFX, AQR, ALG3, CPSF2, UFM1, KIF3A, TATDN1, NUP85, CCDC43, DCAKD, PSMB9, TTC39A, ARMH3, MFN2, TBC1D2B, VMAC, TRAPPC13, G6PD, PAF1, ATP6V1B2, MPG, MLF2, CLTA, IRS2, TRIP10, ENO2, ADO, CHCHD6, SYNE3, CHCHD3, VIRMA, EEF1B2, FXR1, CBX1, CEACAM1, RBM15B, QSOX1, TAF9, TM7SF2, XRN1, SEPTIN2, UCHL3, ZNRF2, GMPS, TCIRG1, PRPSAP1, KLC3, TSLIG3C, RASA3, SNRPD1, KPNA1, DERPC, DDR1, KMT2C, MBLAC2, TMEM115, MTARC1, SMARCE1, OSCP1, AACS, PIP4K2B, HMG20A, VKORC1, TAX1BP3, ERH, PCID2, AGR2, ATAD2B, MRPS18A, ATP6V1D, BANF1, EMD, PKP4, NIPSNAP1, ABCF1, CD151, RNF7, LMNA, IPO8, TMEM209, SIRT6, YBEY, DHPS, LAGE3, CAST, CUL4B, DOLK, NDUFA2, ACTN1, GNA13, PBXIP1, INPP5K, ANGPTL4, PBRM1, NUCB1, VIM, SPART, SNRPN, DGLUCY, WDR54, CALR, ABHD12, UPF3B, ARF4, ERP27, WDR75, SNX7, MMAB, UBXN4, MTMR6, TRIM47, NTMT1, MAPKAPK2, ACYP2, PDHA1, RPP25, HELZ, PTEN, ETHE1, TMEM120A, COL18A1, VMP1, PDE4DIP, ITGB4, VAMP7, TSC22D4, CIB1, ACO1, VPS11, PKD2, RPAP3, NMNAT1, BRI3, CALD1, RTN4, PIN1, SNRNP70, DCPS, NIFK, NEMF, EXOSC7, ACAT2, KDM1A, PAPSS1, DCTPP1, HNRNPC, KRT9, EPDR1, EMILIN1, HSD17B8, EIF2S2, LNPK, TPM1, ATAD3A, BRAF, RCC1L, RNF11, FGF2, RASAL1, UBTD2, GTF2E1, MADD, SNX4, AP1G1, TRA2B, GTF2H3, PARD3, TTC13, CSRP2, MACROD1, ZNF706, EMC4, NOC2L, SLAIN2, ABHD17B, SCAMP4, SYNGR1, TANGO2, SART3, PRPF19, CAPN2, GUCY1B1, TUBGCP4, NELFB, UTP3, PDS5A, ECHDC2, LPIN3, H1-10, UBR1, FNTB, BRI3BP, SCAI, GALNT12, SRSF6, ATP6V0D1, B4GALT4, PLD2, LLGL1, UBE2O, LAMTOR1, NT5E, PEX11B, WDR13, ATP6V1F, SLC27A4, CCDC51, EMC6, USP4, UBE2A, PIBF1, LAMB1, CFAP20, LPCAT2, IFIT5, SPNS1, UBE2Q1, WDSUB1, DUS3L, IFIT2, ITGA5, PPP1R9B, SLC12A9, PDE3A, CSNK1E, SHFL, ORC3, ABHD5, PPP1R21, ACTBL2, STX18, COPE, CLCN7, PPP1R13L, LRRC8A, GTF2F1, YRDC, DBT, CISD1, EXOC4, SOWAHC, MON1B, COMMD9, PSMD4, KCTD21, RPTOR, AASDHPPT, CRLF3, LGALS3BP, TIMM21, PLOD3, ABCB6, HNRNPL, CDC40, TVP23C, WDR77, VTI1A, ZBTB7A, BBS7, SH3RF1, DHX15, VAMP3, SELENOH, NAXE, HLA-DRB5, FKBP1A, THOC6, MON2, RABGAP1L, LYRM4, SRA1, ZNF638, UBE2G2, PTK7, PITHD1, CPSF3, RBM19, SLC30A9, UBR7, TEX264, CANT1, CSTF1, METTL16, BCKDK, STOM, GCDH, CYFIP2, CASP1, UBQLN4, MSRB2, EIF3A, CALM3, MCL1, SON, RRP1B, GAMT, FLII, MYD88, SPECC1L, CKAP5, SCML2, PUS1, BORCS7, ILKAP, ARHGEF10L, TMOD2, RNF121, HDAC2, TXNL4A, MMP24OS, AKR1B10, DCTN6, DHX16, MPRIP, RPS8, MROH1, VPS18, PLSCR1, ITSN2, PPP1R8, KDM2A, CARD6, SEPTIN11, MTAP, TSEN34, CDS2, RALGAPB, RAB19, HS1BP3, CCDC86, RABGGTB, DIABLO, PIP4P1, TRAPPC8, TNK1, FTSJ3, GTF3C5, NAGA, SMARCA2, ST3GAL1, SH3BGRL3, N4BP1, ATG16L1, MRPL27, MIER1, TOR1AIP1, RAB11FIP5, HSPG2, M6PR, CDC37, FAF1, TIMM50, VPS51, UTP25, PANK2, ADAM9, TBCA, PHC2, METTL3, IFIT1, NCLN, MCMBP, RUFY2, DIS3L2, PLPP6, SLC9A6, FBP2, ARHGEF16, OTUD4, NCOA5, ACACB, GRSF1, ISG20, CLASP2, ABCF3, SLC1A5, SFN, MED30, CAVIN3, CC2D1A, TCF20, TIMM29, HSPA8, SRRM2, SHTN1, BCL2L13, CD59, ELOA, ALYREF, HTATSF1, SYNM, NTAN1, NUP155, IFI30, ZNF148, ARFIP2, CORO1A, SRRT, FMR1, PGRMC1, DDX24, GTF2F2, TUBGCP2, CAVIN2, PSMF1, PPP6R2, PTPN12, CEMIP2, HUWE1, SLC15A4, SIAE, CNNM3, ALS2, ZNF326, MRPL2, LEMD3, LMCD1, INTS1, GMEB1, HGD, CBL, NDUFS8, PAAF1, EXD2, UBE4A, NANS, SKIC3, FTH1, CELF1, PABPC4, H2AX, INF2, THEM6, MACF1, NUDT2, PPP1R10, EOGT, PIGX, FNDC3B, APEX1, PFKM, ECD, SBNO1, RCN3, UBXN1, LXN, DCAF13, INTS4, PES1, ZFTRAF1, MRPL4, CUL2, ENPEP, ALKBH8, NCDN, U2SURP, MYH10, NBEAL2, AFTPH, GBE1, JMJD6, NXF1, FAAH, FAM120B, CENPV, ARFGAP3, ZNF207, DHX37, NACC1, CRK, CCZ1B, MCM3AP, NPTN, SRI, WDR11, AKT1S1, ZNF598, TSLIG3A, PIGU, LZTS2, RBM8A, TRIP4, SRSF7, ARHGEF40, ARHGAP42, LRCH4, ACTN4, FUT1, NAT10, ATP5F1E, ZDHHC17, H3-3B, THOC2, CREBBP, KRT19, KRT5, ASF1A, SSR1, PPP1R12A, XPO7, GNPAT, ADCY6, MICALL2, PSME3IP1, RAB22A, KIAA2013, TMEM9, HDHD3, SAMD4B, LONP2, TPM3, LEPROT, FOXRED1, CALCOCO1, CPT1A, SYPL1, DAGLB, RPP25L, RAB1B, HDAC4, C8orf33, TAF5, EIF2B5, RAB35, CNN3, SPTAN1, EHD3, BORCS5, NUDT16, NCKAP1, COPG2, RMC1, TAPT1, FARS2, PCDH1, PSMB2, GRN, DCAF6, CDKN1B, DBN1, GABPA, NUP133, CAPNS1, NLN, EPPK1, QNG1, TOMM20, UQCC3, BAG6, AKR1A1, NLRX1, AGO1, SMAD3, LEMD2, SMC5, CRTC2, CLDN7, COL15A1, GSTK1, HNRNPA2B1, ZNF687, SZT2, PROCR, CCDC9, L3MBTL2, ZC3HAV1, RAB30, NPC2, HDAC10, MOCS3, ZZEF1, XPO5, PREB, ABCB10, INTS13, CDC42EP1, LSR, ZNF800, BCL10, H1-3, MRPL53, SYNJ1, LSM8, PFDN4, CTDSP1, DERL2, IMMP2L, ENDOD1, SRSF9, MAN2B2, UPRT, PLRG1, PSME4, NUP98, TNS1, ADNP, MIX23, ELAVL4, SMU1, CD2BP2, TM9SF4, MMGT1, MTFR1L, SYK, RDH14, NCKIPSD, DTNB, YIPF6, SLC25A52, TRIM65, AGAP1, FAM91A1, PTER, PPP2R2D, PPP1CB, RNASEH2C, KTI12, PGAM5, DDI2, DOCK6, FUT5, C1orf122, CD58, TSPAN15, MFF, MRPL16, PXDC1, KRT13, PALLD, CTTNBP2NL, PHKG2, FMC1, RPS18, AKAP8, RPL18, NUMA1, PLEC, ANKFY1, CCDC90B, HACE1, DIP2A, MRPL47, LIMD1, EBNA1BP2, RPL36, MAN2B1, MED16, NAA30, HPS5, TRA2A, GLA, EXOC6, TYMP, DPM3, ATP5MF, CNN2, CHKB, HIP1, SPTLC2, NUP214, ILK, TRAPPC3, TBC1D4, COG7, TMCC3, UVRAG, MTRF1L, ROR2, NOS3, UNC45A, TUBB6, CORO1C, TSR1, SNIP1, TUBB2A, PDE5A, STX6, CYTH2, SIPA1L1, ECSIT, EFHD2, FTO, CYSTM1, VGLL4, OSBPL2, MRPL45, NDUFAF1, SBF1, WDR91, DIAPH2, EIF2B4, FXR2, DDX18, SIGMAR1, TUT1, TRRAP, URM1, TMEM11, DICER1, ATP6V1G1, HEBP2, ARHGEF11, GUCY1A1, RPA2, SMARCC2, MVD, P3H1, BRWD1, CROCC, IP6K1, TGFB1I1, LAS1L, DLGAP4, NECAP2, TCF25, TUBG2, MYOF, GOLPH3, PDK1, FBXO22, SIL1, COMMD5, MRPL32, BLOC1S4, SNRPE, DCXR, SACK1G, ACACA, TADA1, PRPF40B, SMARCC1, OSBPL11, MRPL18, SLC30A1, ATP2C1, SPTBN1, NDST2, PITPNM1, LPAR1, SCAMP2, PTGR2, ABHD4, GTF2H4, COQ5, MIOS, ABRAXAS2, PTRH1, CHP1, BRMS1L, CABLES1, SP100, BIRC6, PIP4K2C, DNAJB6, UBE4B, CLN8, KAT2B, HACL2, PTPN9, LRRFIP2, ACBD5, SAT2, INTS3, RICTOR, NOL3, CYP8B1, STX4, RASA1, RABL3, TMEM168, CTH, CNPY2, MTM1, LYST, SLC16A3, SDCBP, BMERB1, TMPPE, MIEF1, TTC28, MAVS, GRIPAP1, MTHFR, GATD1, TSSC4, EXOSC5, DHX36, RBM12, VPS26B, PUM1, PSMA2, POLD1, AQP3, DGKA, PIGH, DIP2C, CPQ, WDR24, ATG2A, SARM1, FKRP, NSFL1C, NME1, MAP2, USP16, CPSF1, DPP8, SCAF8, FAM120A, EPS8, SLC17A5, MVK, B3GAT3, PDSS2, COG6, IGBP1, ANP32E, ADPRS, DDX31, SH3GLB1, STX16, MAP4, HSPE1, RBP1, SLC12A6, NAV1, DCP1A, FDFT1, PYCR3, YME1L1, RTKN, ZC3H13, FCHSD1, BDH1, RSL1D1, PTGR3, CAMLG, DPY19L1, SRBD1, TBC1D8B, KTN1, TRAPPC12, MTX3, LDHB, NADK, DNAJB12, NUDCD3, RLIM, MAN2C1, PALM2AKAP2, TMA16, ARF1, CMSS1, EMC3, PPAT, TOR2A, MTMR1, DUT, UBA3, BICD2, DR1, PPFIBP1, MAF1, HEATR5B, BPGM, UBE2Z, STRN4, CHMP6, PRRC1, AIF1L, CHM, UNC119B, HECTD3, DDHD2, GGCT, LPIN2, CLPP, EHHADH, DHCR24, GSTZ1, KPNA4, TBL3, TPM2, ZMYM2, LPCAT1, COQ10B, RSRC2, FKBP10, DNAJC7, RNF170, COPS8, SRPK2, MYO18A, COG5, GAA, RABL6, GOSR1, ZFC3H1, PFKL, TAF2, KCTD10, CLPTM1, IPO7, CRPPA, LSG1, KRT10, RPF2, TMED1, CASP4, DLG3, GOLIM4, ABCB1, SLC25A17, TSPAN9, GNAI3, STAG2, CDC42EP4, GID8, CHTOP, KIF2A, LAMP2, CHD7, SCRN1, RAB9A, UBAC2, KIRREL1, DNAJA3, SNX17, COA6, EMC10, TTC7B, IFI35, ALG1, NSD3, PTGIS, HSPA14, HDAC7, HTT, GEMIN8, APEH, NUDT4, NDUFB6, OCIAD2, SHROOM1, GRWD1, SHARPIN, PIK3R4, HNRNPM, YPEL5, ZNF24, CDK9, PLOD1, SRSF10, OSGEP, PHKA2, SRP19, CDC42BPB, MYH14, TARS2, KRT17, FGA, HELZ2, LYSMD3, MIA3, PDHX, SCAMP3, TMEM68, MMS19, DDAH1, HDHD5, PGM5, SLC4A7, PCTP, IPO4, TWF2, PPP1CA, RFX5, NR3C1, SLC25A28, DERL1, MYDGF, EMC2, PLAA, MRPL23, HYCC1, CPEB4, COQ7, PPTC7, RPL7L1, CYB5B, ANAPC7, ZNF185, SPTLC1, RPAP1, ARFGAP1, TIPRL, RPL38, PDF, VPS28, FHL3, CCNYL1, TTC5, TBC1D24, PRADC1, VCPIP1, UQCC2, DDX27, DHX29, PLEKHA6, UPP1, POLR1G, THUMPD3, MZT1, ECHDC3, ARHGAP32, LGALS3, UBE3B, CAPS, YARS2, CLTC, TBC1D5, GOLT1B, GOT2, CRNKL1, GUK1, TRADD, PPIA, TIMM23, SLC27A3, DMAC2L, HNRNPH3, RAVER2, PKP3, RAB5A, AKAP12, AP1G2, IDH1, BTBD9, IDH3G, NACC2, TK2, GTPBP1, CNPY4, UBQLN2, MAL2, SNAP91, RPL15, CYRIB, NUP93, PPP2R5C, ROCK2, RBL2, PRAF2, NAE1, MYADM, SCYL2, AAR2, XPC, XAB2, SUGP2, IQSEC2, BBS5, MRPS6, SERPINE1, CTDNEP1, RPS28, KBTBD4, GOLM2, VPS37B, TAPBPL, COXFA4L3, SAAL1, TRAF6, GSS, REEP3, BAG3, GFER, SHB, STOML2, CUL7, SRP54, CTSE, MUC1, CMTR1, PPP6R1, TPM4, CEP135, VIPAS39, NSMCE2, VPS52, STARD7, XPNPEP3, SCAF11, VIL1, CDK5, PDXP, HAX1, HAGH, POLR2H, TATDN3, GANAB, DDX55, SUMO3, ARHGEF37, CRBN, EWSR1, ATP11A, RNASEH2A, SNX30, AK6, GNAQ, COBLL1, GRK2, DNMT1, TAP1, PSMD3, ATG4B, CCDC93, SERPINB9, TSN, NAGLU, YWHAQ, POLR1C, ACOT8, ADAMTS4, CBX8, CAMK2D, TAPBP, SHISA4, VPS33A, LUZP1, ITPRIPL2, RRM1, HEATR1, RETREG3, CEP170, EXOC3, DDX54, TAB1, RFC5, POLR2E, NCBP2AS2, PCYOX1L, RPS27A, PRELID1, MYL12B, DPP7, PNKD, POU2F1, RBFOX2, MPP1, CHMP4B, SSH3, MRPL58, LAMA4, RAB6D, COQ6, SRSF1, TEX10, TMTC3, URB2, KRT7, GLIPR2, LAMA3, GORASP1, PCNT, CXXC1, MUC13, POFUT2, RRAGA, HNRNPD, NUDT14, ATL1, NOP9, IPO5, SLC9A7, NSDHL, RAB5B, GNL1, SCRN3, CTBS, RCN1, PPM1B, ERLIN1, CTBP2, LGALS9, NUB1, AP2S1, TRAPPC5, FAM241B, PSMB1, PPP4R2, DHX9, MCF2L, LRRC59, NOAZFP, BAZ1B, SMARCAD1, MRPL22, C19orf12, NFRKB, VLDLR, PTPN11, SPHK1, MAPK10, CAPN5, MORF4L2, FLNC, MICAL3, MISP, DNAJC10, HLA-DQA2, RP9, RPL13, PNPLA6, LSM3, HCCS, COG1, CLIC5, FNTA, EPS8L1, IRF9, RIOX1, POMGNT2, GNG12, ABCC1, SMPD2, NOCT, TP53RK, RPL14, NES, TC2N, ATXN2L, SDR39U1, KIF1B, CSNK1G1, WASHC5, IGSF8, COG8, WWOX, FBXW9, COLGALT1, KIF3B, IRF3, TAOK1, UBQLN1, CCS, ERICH5, MANEA, GNMT, RELA, ESYT1, TBC1D13, QPCTL, USP7, RALGAPA2, HIRIP3, MBP, UBE2G1, ZSCAN18, USP6NL, IRF2BPL, MRGBP, ITGB5, SRCAP, PAWR, ARMC8, SEMA3E, LRP1, ITGA2, FDPS, KIFAP3, BID, RRP9, RPS10-NUDT3, NKIRAS1, CHMP3, SEC62, PEBP1, MAST4, UCKL1, C8orf82, TMEM67, ICOSLG, HECTD1, SNRPA1, PXDN, ANXA5, PSAT1, GIT2, HPCA, LRATD2, EIF4H, GLRX5, C1GALT1, THTPA, PEG10, BABAM2, RPRD1B, CCDC22, NDUFB2, HLA-A, HNF1A, AKAP17A, ABCB7, PIK3CD, ZDHHC13, WDR37, UBE3C, CD63, HINT3, ATP6AP1, RNF40, TTC8, ELF3, UMPS, CYP7B1, DUSP23, SMTN, TANGO6, CAD, MTOR, ATP6V1A, ZMYND8, POLR3A, LRRFIP1, RTCB, SNX27, EXTL3, PRAMEF20, ACSS3, PEX1, SFPQ, KRT16, PPA1, ABHD14B, ASCC2, CACNA2D1, HSD17B7, BUB3, APOE, GCC1, MAFF, CXADR, SACK1H, AKT2, AUP1, FABP4, RNF14, TOMM6, RRP8, ARIH2, PEF1, ZNF574, NUP62, ZC3HC1, ABR, EHD1, GIT1, POLR1F, SELENBP1, ANKHD1, BZW2, FBLL1, GOLGA5, ITM2C, PDCD6, STXBP2, NMRAL1, UBE3A, GSDMD, INTS5, OTUB1, ZNF512, EVPL, PEA15, CLASP1, TFAM, POGLUT1, SELENOW, RANBP10, H6PD, MAPRE3, NRP2, RPS9, GALK2, CTR9, MTMR3, NOL7, PPP4C, GEMIN5, SAMD1, YTHDC1, PVR, SLTM, PDCD10, MSN, ARAP1, NBEA, EDC3, GALNS, ARMC9, MEAK7, TMEM43, NELFE, CKB, RXRA, EXOC7, HDAC1, MRPS24

Column: NIHMS2123777-supplement-Table_S4.xlsx-Sheet1-Unnamed_2
Genes (656): PABPC4, PFKFB2, ATP6V1A, ATAD3A, SLC7A8, STX1A, RANBP9, AMPD2, SEC62, TEX10, SLC4A7, GHRL, UAP1L1, DHX15, ARFGAP3, MRPL45, PAPPA2, PCSK1, NSMCE2, CABLES1, POLR2H, SIPA1L1, CCZ1B, RPL38, TUBGCP3, TOM1, PPIF, OTUB1, TSC22D4, EPM2AIP1, KIF3B, JCAD, MECP2, VPS11, COPS9, TPPP, NFU1, TRAPPC12, PPP1R9A, WDR24, CNTN1, SNX17, FUT1, MTMR6, XPO5, GATC, B3GALT4, YWHAQ, HTATSF1, HDAC6, PARM1, GGT7, CNN2, PCMT1, PGAM5, TMEM11, PIGK, PIGG, MAP7, ATP8A1, LYST, SMARCC1, KIFAP3, PRRC1, MAPKAPK2, ATP2A3, SH3GLB1, PCSK1N, HDLBP, DDC, VTI1B, DDAH1, CUL2, TSR3, YBX3, FXR1, USP6NL, CHTOP, ZDHHC13, PSMC1, CACFD1, ARL6, THOC2, SLC2A13, FBXO45, DNAJC12, COG4, CORO1A, NUDT16L1, PDCD11, PTGFRN, ACYP2, SEC11C, ATP9A, SARM1, MMAB, F10, LYN, HPS5, ZCCHC3, NKIRAS1, SFXN1, LDHB, PDXP, LYRM4, SCG2, RUFY2, LZTFL1, DLG4, INTS3, ATP2C1, WDSUB1, FAM107B, LEMD2, SRRM2, PLRG1, SLC30A9, MAN1A1, TMEM163, QNG1, COXFA4L3, GNPNAT1, ANKH, GRN, CPE, C1GALT1C1, PAIP2B, ASAP1, CEP135, PLIN3, SORL1, YIPF6, TMEM63C, NR3C1, DYNC1H1, COG6, TOM1L2, PISD, CUL3, RBFOX2, CRELD1, CA4, PPM1B, CNN3, TSPAN13, VAT1, RPH3AL, LSM8, ECSIT, RAPH1, GADD45GIP1, IPO8, GAMT, CADPS, ST3GAL6, RNF14, ANXA4, OGDHL, H3-3B, MRPL22, MRPL2, MCF2L, TBCA, SLC4A4, MRPL17, FNDC3B, CTSL, NARS2, DDX27, SERINC1, HACL2, YTHDC2, PRUNE1, GCG, AKAP12, UPRT, CCDC93, GRIPAP1, DNAJB12, ARMC8, NOL3, MRPS6, NT5DC3, TIMP2, TIMM50, LMCD1, PPP1R8, RRAGA, CPLX2, KPNA4, TSLIG3B, SCO2, TAGLN3, SLC9A7, CLTC, WDR59, UQCC1, LZIC, SART3, CYSTM1, SERPINI1, TMEM167A, SRM, PCSK2, ARIH2, YBEY, PPM1E, FABP4, ARFGEF3, HADH, RRM1, PAPSS1, BCL2L13, TSPAN3, UBE2O, KIF1A, LMBRD2, CAND2, VAMP7, IRS2, CTH, MTMR7, COG7, ATP6V1D, TRIAP1, ERP27, EXOSC5, MLIP, SURF2, PPM1A, ZBTB7A, MTMR3, MVP, SNRPE, ATP6V1B2, GSTA2, ARHGAP5, MVK, CTSZ, BANF1, H1-10, ITSN1, ROCK2, RPS4Y2, NAT10, SIPA1L3, NAGA, APEX1, ECHDC1, SSR4, CBX1, SLC38A10, MRPL23, COPS8, TMF1, CDS2, CCDC90B, EMC10, TMOD1, AMPH, UPF2, GLRX3, CNGA3, DDR1, ALG1, NUP107, PAXX, TRA2B, ATP6V0A1, SNX30, TANGO2, CDC50A, MAST4, MTHFS, SPRYD7, UBA3, COA3, NBEA, TRAPPC13, OPHN1, CRH, SYP, CAP2, LRRC59, SLC6A17, ITGB2, HPRT1, FAM120B, TATDN1, ARHGAP32, VAT1L, PLOD3, ECHDC3, PLCB4, COPS7A, JMJD6, SYN1, SIL1, TRAP1, NAT14, WASHC5, SCG3, AMACR, PPP4R2, ERH, DDI2, NOC4L, TPK1, CLMN, CUL4B, RAP1A, STXBP5, PIK3R4, DHX29, WFDC2, FECH, PGRMC1, ATP6V0D1, FABP5, SHISA4, OCIAD1, TOLLIP, ARFIP1, RPL12, CHGB, HNRNPA2B1, TPD52, EXOC3, ITFG1, PECR, ELP3, MICU1, TCEAL5, DCPS, ALDH1L1, CUZD1, PI4K2A, MAP1A, GIMAP4, CHGA, LAMB1, ERMP1, RSL1D1, PHC2, AKT1S1, GSS, IDH1, STX18, ARPIN, MFN2, PITPNM1, GNMT, AGO1, SAMD4B, MAP1B, LAD1, EXOC7, RAB6D, RAB3A, GTPBP1, RANBP10, WDR11, VPS45, EXOC5, IQGAP2, ZDHHC17, B4GALNT3, DNM1L, EMC4, EML4, ZC3HC1, MICAL3, SNAP91, MRPL52, NBEAL1, MRPL16, ME2, ATPAF2, BBS7, XPC, EWSR1, DPP4, HP1BP3, MCOLN3, GCC2, EMC3, DIS3L2, SNX27, SCRN3, AIF1L, TPM3, NEBL, RUFY3, WDR13, TIMM21, PKM, NPM2, SYT7, NCBP2AS2, WNK2, KRT6A, REEP3, USP7, COQ6, BPNT2, IDE, YRDC, SLC25A46, IPO5, CHKB, DHX9, GNAI2, EXOSC4, TK2, SGSM2, CBR4, LLGL1, MRPL47, RABGAP1L, SNAP25, JUP, FTO, RAB1B, CKAP5, MRPL19, COMMD5, KANK1, EIF5A, GOT2, ANPEP, AFG2B, RBM12B, ENO2, SCML2, MRPL14, SRP54, C2CD5, SMARCAD1, NGEF, CDC42BPB, PPP3CA, ST6GALNAC2, ANAPC7, ITGA3, CNRIP1, ALYREF, UBE3A, HSD17B8, CBX8, ARMH3, PIP4K2B, RAB3B, ERLIN1, EDC3, DPP8, MRPL58, HNRNPK, PFKFB3, MRPL37, NUDT2, TRIM9, FBLL1, CISD1, ABR, NUCB1, MAP2, TMEM219, TRAPPC10, GAD2, NUP35, EXOC6B, XRN2, WFS1, PPP6R1, RPRD1A, FBP2, HABP4, NDUFA2, ABCC8, IDH3G, FUCA1, INPP4A, CAB39L, HTRA2, HNRNPH3, CXADR, PM20D2, VGF, PC, MAPRE3, MTARC1, GNAQ, UCHL1, ARHGAP1, ZNF148, ALG13, DNAJC8, SLC4A1AP, CMBL, TMEM65, ARID1A, CKMT1B, KCTD12, GNL1, NXF1, VWA5B2, EXOC6, PCK1, DLGAP4, FASN, PPP2R2D, FAAH, TOMM6, ZC3H15, MYDGF, HUWE1, SLTM, PFKM, KIDINS220, PITHD1, ATP6V0C, PEF1, GALC, ROGDI, FAF2, CDH2, PEX11B, HPCA, MAN2B1, SCRN1, SNRNP200, ARHGEF37, SNRPN, SHFL, RAB5B, UNC119B, CFC1, TP53BP1, ARG2, INA, BZW2, ASAH1, PSAT1, COBLL1, DDX31, GDA, PMPCA, PPP2R1B, SLC37A4, PFDN4, PRPF4, GALNS, EFHD2, DAGLB, ZNF638, QSOX1, CORO7, TMEM184A, PFN2, BMERB1, GDAP1L1, APPL2, ABHD16A, MTURN, GOLGA5, KIF1B, VPS35, H1-3, VPS33A, COPG2, RCN1, RAB5A, FAM91A1, VAMP2, STOML2, NDUFB6, C17orf75, ASB9, ADNP, GNG2, GFUS, CCDC22, GUK1, RABGGTB, CA12, ACLY, USP48, NOCT, ENTPD4, TTR, ATP5F1E, CDC42BPA, RCC1L, PALLD, LAMP1, AP2A2, TAOK1, ACO1, STXBP1, SLC8A2, QPCT, CSTF1, TMEM115, GEMIN8, ECD, GPRIN1, KLC2, PALS2, VWA5A, HNMT, TC2N, NIPSNAP1, ABCB1, NELFE, NCALD, YME1L1, PSAP, BSG, RMC1, CLU, SLC30A8, ATP6V1C1, CHCHD3, SLC27A3, WBP2, VPS13C, AP1G1, CHP1, EDIL3, RPS17, IAPP, WASHC2A, CACNA2D2, TUSC3, GMDS, NISCH, RRP8, PDLIM2, SLC7A2, CHMP6, DMXL2, DDX18, DOP1B, TMEM68, SDR39U1, COQ7, SCARB2, GLUL, TTC8, HECTD1, GNAO1, MACF1, PIGN, CYB5R2, PAPSS2, XPNPEP3
